Paper: PMC6629447
Gene lists read by software from the paper's tables and supplementary files (Rummagene). Names were converted to human gene symbols, whatever the organism studied; row order is not kept.

Column: tr-35-257.nxml--AgNPs_exposure_in_HepG2_cell_line
Caption: sub classified. A list of selected genes and their molecular function is shown in **Table 4**  Characteristics of genes specifically up- and down-regulated by AgNP, but not Ag ionsCEBPA, MYBL2, CD3EAP, SUV39H1, SOX15, MAFF*CKB, RECQL4RGS10XYLBMAP2K2FASNTAGLN2CSTA*ATP6V0E2RAB3ASLC29A1EPOBMP6SCG5*CCL20*TLL1*REG1A*EVPL
Genes (34): BCL2A1, CCL2, CCN4, CDKN1B, CEBPB, FLOT1, FOXA2, GADD45A, GREB1, HIF1A, HK2, HMOX1, HSPA4L, HSPH1, IFNB1, IL10, IL1R1, IL4, MAP3K1, MMP10, MT1B, MT1F, MT1G, MT1X, RIPK1, SELPLG, SOD1, SOX4, STAT1, STAT3, TFRC, TNFSF10, TP53, VEGFA

Column: tr-35-257.nxml--Gene
Genes (16): ATP6V0E2, BMP6, CCL20, CSTA, EPO, EVPL, FASN, MAP2K2, RAB3A, REG1A, RGS10, SCG5, SLC29A1, TAGLN2, TLL1, XYLB
